Source: Rummagene, which extracts columns of genes from supplementary tables. Genes are given as human symbols even where the study used another organism, and not in the table's order.

Genes (69): MTHFD2, H2AX, MYBL2, MCM6, SLC16A1, RPA3, DLGAP5, PRDX4, ILF2, IFI30, MCM2, GAS6, PCNA, MCM3, TRIP13, CEBPG, ADRM1, SSBP1, PSMD14, TMSB10, TUBB, FOXM1, PCLAF, RFC4, MAD2L1, CDC20, COL1A2, RAD21, NUDT1, PSMB7, KPNA2, TOP2A, H2AZ1, NCAPH, SLC7A5, GARS1, PSMD2, CDKN3, CTSL, CCNB1, GGH, UBE2S, CENPA, UBE2C, CKS1B, POLR2K, TUBB4A, YBX1, TAP1, EIF2S2, CCT6A, CKS2, KIF23, BIRC5, GPSM2, GCLM, DPM1, CDC6, NCAPD2, EZH2, KIF14, MELK, SEC61B, HMGB2, CDK1, CXCL9, CCNA2, KIF2C, NME1
Column: 41467_2023_43670_MOESM4_ESM.xlsx-Fig_3-Unnamed_6
Caption: Source Data

Genes (334): NME2, SEPHS2, RRM2, U2AF1, EIF4B, RUVBL1, NOP10, MRPL4, GLDC, LMNB1, CHEK2, TP53, CTSC, PDCD2, AURKA, ADSL, NLN, CSE1L, NTHL1, LYPLA1, MTHFD2, NDUFA11, EIF6, CDC34, PSME3, RPS12, GEMIN2, SINHCAF, CHAF1A, PDIA4, CCND2, BCAT1, BUB1, RPS16, DTL, KPNA6, CCNA2, POLE2, SLC16A1, RPL10A, RCC1, SUMO1, STOML2, MAPK13, ZIC3, RPS5, HNRNPA1, MCM7, CDC7, NEK2, RAD23B, TCOF1, UGDH, RPA3, MAD2L1, DDX18, LBHD1, RPP40, PPP4C, TERF1, RPS23, MRPL37, SPAG5, MRPL12, HNRNPK, MTF2, TIMM8B, EIF4EBP1, NDUFB8, NCAPD2, NAP1L1, GLO1, SRSF10, CSRP2, STIP1, G3BP1, MSH2, CCNF, KRAS, SNRNP40, SERPINH1, PROM1, GTSE1, DEK, PRIM2, PDHA1, RCN2, NIFK, NDC80, ZNF22, TIMCC, RAD18, TTK, NUCLEOLIN, RPA2, ELOVL6, IPO9, ETFA, CDCA8, SNRPA, PSMD14, CKS2, RPSA, MRPS2, RACGAP1, VBP1, DPP3, ENO1, ERCC6L, HMGB2, POP7, PABPC1, PSMA5, ORC1, SET, KIF20A, CDKN3, YY1, E2F3, NIPSNAP1, XRCC5, MCM4, NONO, NDUFB10, CHEK1, UTP18, LSM10, NIP7, RPS3, BUB3, MRTO4, CDC6, NT5DC2, EEF1E1, LSM4, NDUFB7, PSMB6, NCBP2, MID1IP1, MCM2, SQLE, COX5B, RFC3, CRABP2, SNRPD1, DLGAP5, PCNA, SNX5, RPS19, LSM5, EEF2, NASP, PIPOX, FARSA, NUSAP1, CBX3, NUDCD2, EMC8, KGD4, PPM1G, TIMM13, TMEFF1, EIF4A1, PHC1, SDHD, GSPT2, AURKB, APEX1, NDUFA9, WDR77, KIF4A, CDK1, CKAP2, MRPL11, EIF3A, CDC20, EXO1, PARP1, CDKN1C, RNPS1, JPT1, CDCA7, UBE2V2, BANF1, MCM3, PRIM1, FDPS, DTYMK, CCNC, IARS1, TRIP6, DAP3, NHP2, DLAT, SNRPA1, SOX2, YAP1, BLM, DHX9, PLK1, HAUS1, AMOTL2, CKS1B, PSMB5, RPS27, HMGN5, MAIP1, PDPN, XPO1, RPL27A, PRDX1, RRM1, EIF2S3, THOC3, BTF3, PUS1, LSM2, SMC2, PSMA7, PRMT1, MRPL15, FGFR1, DBF4, EIF3I, HNRNPAB, SLC25A5, NCAPH, ADH5, DNMT1, RUVBL2, KIF22, PA2G4, ALDH7A1, HADH, TOP2A, AK4, TGIF1, ACAD8, SARS1, TEAD2, GNPDA1, ALDOC, WDHD1, TCF7L1, EBNA1BP2, GMNN, POLD1, MRPS18B, SMC4, MYBL2, ECHS1, COQ3, HELLS, BUB1B, POLR3K, GARS1, GART, MYC, RPS8, HSPA14, HAT1, NUP107, TIMM44, UQCRH, VRK1, GEMIN6, RCC2, KPNA2, HDAC1, ANP32E, SSB, CLPP, FH, BRIX1, GNL3, ABCB7, MRPS30, RPL13, FBL, UQCR11, HNRNPL, CCNB2, EIF3L, CCND1, ATP5PO, GNA14, SDHC, EIF3K, KIF23, BAX, CDCA5, CTNNA1, TCF19, WEE1, ATP5PF, CDCA3, HSPA9, DARS2, MRPL39, CISD1, RAB34, PRPS1, MRPS17, ERP29, CCT5, CYCS, UBE2G1, PLK4, PRMT3, GJA1, TRIP13, PHF5A, MRPL13, EIF2S2, RPL22, SLC2A1, NDUFAB1, POLR2F, TGIF2, MRPS28, KIF11, MRPL16, NOP2, HSPE1, WBP11, OTX2, NDUFS2, NME4, MCM5, BIRC5, TIMM8A, SS18, EXOSC7, CDK4
Column: 41467_2023_43670_MOESM4_ESM.xlsx-Fig_3-Unnamed_12
Caption: Source Data

Genes (103): HAT1, GPR176, KIF20A, ADH5, DACT1, SLC24A1, HAS2, PFAS, DHX15, RIOK2, HESX1, DLGAP5, HTR7, UGGT2, CCL26, HAUS1, SEC11A, ALX1, IGF2BP1, TRPC4, RPF2, FZD2, ARMC9, IPO5, TRIM24, MYCN, ARMCX2, DCUN1D5, TBC1D16, ROR1, SAMM50, ACTRT3, HAUS6, GBE1, MTHFD2, DIAPH3, SIRAL1, MED20, CENPH, CPSF3, TEX10, SNRPD3, EIF2AK4, ATP11C, PDHB, ASCC3, DNMT3B, INHBE, APLP1, OSTC, BOD1, MTHFD1L, ORC1, KIF7, NREP, SLC25A3, MRPL3, ERCC2, HDAC2, BCKDHB, XXYLT1, C14orf119, SOHLH2, GNL2, EIF2B3, NMNAT2, RRAS2, RAB3B, DDX1, DIMT1, LIN28B, MIS18A, RARS2, CENPI, BMPR1A, SNX8, MSH6, PAICS, CDH6, RAD1, PLAA, TET1, GPX8, TBCE, UBE2K, ICMT, GDF3, MMADHC, TRNT1, TM2D2, DTD1, HMGA2, PLRG1, UTP6, BBS9, XRCC5, FST, FANCB, XPOT, CDC123, FGF2, HDX, DPH3
Column: 41467_2023_43670_MOESM4_ESM.xlsx-Fig_3-Unnamed_18
Caption: Source Data

Genes (781): ATM, POLL, POLM, PLK2, POLE4, POLE3, CDCA8, MCM7, SERPINB3, TOPBP1, TUBD1, ACHE, GDF15, MCM9, REEP1, PRC1, PHB1, CDKN1B, AHI1, RBM14, C4B, ZBED5, HGF, PRPSAP1, ARL6IP1, EXO1, ITGB1, PAN2, ATF7IP, ARHGAP19, MRPS18B, MYCBP2, ARHGAP8, DMTF1, RPA3, MAGT1, CDCA5, TMEM132A, POM121, BUB1, PAFAH1B1, MAPRE2, NEK1, TOP3A, CDC7, ANP32B, CENPQ, VCAM1, UBE2D3, STAT5B, ODF2, ORC2, ZNF281, BBS2, NUP37, DDX39A, TTF2, POLK, JMJD1C, PMS2, QRICH1, EML4, FEM1B, TOMM34, KIF14, GOT1, MAPRE1, RGS3, POLI, NAB1, EED, ZBTB7A, MID1, ARL4A, BCL6, C6, HSD17B11, VEGFC, CDKN2AIP, APP, BTBD3, CTR9, MEPCE, HOXB4, PLK1, BIRC2, PSMG2, CDC25B, PPP1R8, RCC1, SLC25A27, DZIP3, UBE2C, DHFR, HLA-DRA, RFC3, NOLC1, NR3C1, CUL7, TPX2, LARP7, TFAP2A, ASXL1, CDC27, OSBPL6, UBE2S, DNAJB6, NDE1, SMTN, TRIP13, DKC1, RHOBTB3, NIPBL, H2AX, POLD1, POLE, NFIB, POLD3, KCTD2, SMC2, H2AZ1, PRM1, ITPR1, EIF4E, ABCC2, SMC4, KIF18B, SUCLG2, ABHD10, PCF11, CBX5, HORMAD1, CDC25C, SPHK1, TUBG1, ZNF217, ITGB3, MAD2L2, ASIP, HSPA8, ADH4, SUPT16H, CLASP1, SACK1D, ZMYM1, CDC6, XRCC6, TXNL4B, USP53, POLQ, HLA-DOA, E2F1, NEK3, RPA2, CD24, TMPO, SASS6, PDXP, VANGL1, ZRANB2, CNOT10, TUBB, RBBP8, NUDT13, TSC22D1, MTHFD2, AGPAT3, MDM2, GADD45A, TK1, TOP3B, RCCD1, PRPS1, CDKN1C, NOP56, NT5DC1, KIFC1, SMARCB1, PTTG1, PAK1IP1, RNPC3, NCAPH, THRAP3, CENPL, ANTXR1, TGIF1, SLC17A2, CDKN1A, GFI1B, NEK4, POLA2, TCF19, KIAA1586, ANLN, CYB5R2, E2F2, RRM1, DCLRE1A, USP1, CHFR, CENPM, AOC2, CRYAA, RRM2B, ANAPC13, FOXK2, GOLGA8A, KIF25, SLC1A4, CFD, ASF1B, MAN1A2, MBD4, CETN2, USP6NL, BRD8, PRIM2, TPD52L1, DCTN1, TUBA1A, RPA1, LPP, NUF2, UBE2T, MED1, SAXO6, CDKN2C, PSEN1, HMG20B, PTMS, CHMP1A, RHEB, RAB23, ANKRD10, PBK, MNX1, PNN, TRIM45, NUP160, RERE, ELP3, GINS2, ADAMTS1, CHAF1A, SLC4A1AP, ORMDL1, KBTBD2, TAF1, MGAT2, XPO1, FAM110A, ABL1, BRD7, ASPM, CDR2, TACC3, NEK2, POLA1, KIF22, TP53, ILF3, DTL, SEPHS1, CRK, SLC38A2, CDC42EP1, MCM5, PPP1R10, MND1, PRR11, SRSF2, MCAM, HMGB2, TREX1, HMGA1, NEIL3, CNOT9, DIS3, DNMT1, PLK4, CENPA, MIS12, HUS1, ING3, SSRP1, SUV39H1, PPP1R2, STMN1, SLBP, SRF, DLGAP5, TAF1L, SMC3, YWHAH, FYN, DHX8, MITF, CDK3, MCM6, RCC2, SHC1, INHBA, GFI1, MCM8, ANAPC5, PPP2R3B, CDC25A, ZW10, RFC5, CDC16, RSRC2, CDC20, ZZEF1, A2M, CLSPN, ANAPC4, NSL1, NUCKS1, AOC3, KIF2C, KIF4A, CKAP5, RRM2, MDC1, DNAJC6, USP13, DSCC1, RAD1, SNUPN, TFRC, DUT, PAM, DNAJA2, CLASP2, SNRPB, GINS1, NLRP2, VPS25, IFIT1, SPINK1, MORF4L2, PAICS, NUDT21, HP1BP3, MAP2K6, CDK6, WDR90, ERCC3, CAPS, BARD1, NFE2L2, FOXN3, NASP, POLRMT, WEE1, TOP2B, HSPA1L, PRKAR1A, PIK3CD, DET1, YEATS4, DEPDC1, KCTD9, SAP30BP, MYC, PDS5B, NBN, CREBZF, SPC24, FGF4, TOP1, SV2B, ZNF593, RBBP7, CUL1, RNASEH2A, DR1, TSG101, MYH10, GMNN, DCTN6, MYB, CCND1, NSUN3, PLCXD1, HPS4, CDK2, SDC1, LATS1, MCM4, CCP110, ACVR1B, REPIN1, HEY1, CSH2, NCAPD3, ESPL1, ERN2, TNPO2, RANBP1, NNMT, CDC23, BAIAP2, MCM2, RAD17, FOXO4, AKAP13, MLH1, POLH, UACA, OGT, ADCY6, CDK10, DMXL2, CAMK2G, COL7A1, LIN9, EIF2S1, TYMS, LIG1, BUB1B, DSN1, CRYBA1, FGFR3, UBL3, CHML, STAG2, CDK2AP1, IDI2, DDX11, PWP1, CDC42EP4, NPAT, ZC3HC1, SH3GL2, HIF1A, BRCA2, KMO, A1BG, RHOU, SRSF1, IVNS1ABP, VRK3, RAB3A, RBBP4, CHEK1, NUMA1, MET, PHC2, PRR16, PPP5C, KLF9, TSKU, NT5M, ZPBP, MCM3AP, AMD1, SPO11, PTPN9, TXNRD1, CHAF1B, EXOSC8, NCAPG, GPSM2, LIG3, MXD3, ZNFX1, RFC2, FANCD2, LIG4, KRAS, MTBP, CKS2, CUL2, MRE11, MELK, CFLAR, ARHGAP11A, TRA2B, LMO4, KATNB1, ITPR3, CD58, ANAPC11, GPR132, GRPEL1, CAMK2D, PPP3CA, ANAPC10, POLD2, FASTKD4, RAD9A, HMGB3, GSPT1, STAG3, CCNF, PRM3, FADD, MAPRE3, RANGAP1, CIT, CSE1L, HSF2, GCSH, SMC6, UNG, ZNF587, MAD2L1, CHEK2, CCNE2, MATN2, SRD5A1, NEK9, AURKA, PTHLH, E2F8, ANAPC2, CDKL5, RAD54L, COQ6, GAS6, CDK4, INCENP, DNAJB1, BRMS1L, IGHMBP2, RB1, E2F5, TUBA3C, LATS2, PKMYT1, CDK1, ENOSF1, KLF6, PDGFA, HELLS, CXCL14, NFIC, TTK, REV1, RAD50, ROCK1, CDCA3, G3BP1, NUP98, RACGAP1, CEP70, SIRT2, FBXO5, PHF5A, AK2, DNTT, VTA1, AKAP8, VPS37C, SET, GINS3, NUP205, LBR, UBQLN2, KPNB1, STAT1, SPC25, NEDD9, JPT1, MRPL19, FANCI, SLC44A2, NCAPG2, CENPE, PSMC3IP, DNM2, HECTD3, PANK2, UPF1, HERPUD2, TIPIN, ACD, LARP1, TULP4, VCL, BLMH, CEP55, CDC26, LRRC17, FXR1, NFIA, MAP3K2, PKNOX1, STIL, NBPF14, DNAJC3, CCNE1, CKAP2, UHRF1, CENPF, ASF1A, TTC31, DNAJB4, POLN, GAS1, STAG1, KIF15, RCAN1, CTPS1, HNRNPD, MEGF9, KATNA1, CASP8AP2, KNTC1, OLR1, PCNA, PPM1D, CDC42, DEK, GNB1, RMI1, NCOA5, LYAR, LENG8, HDAC3, NAA38, BIVM, DIAPH3, CUL5, CDCA7L, ILF2, NUP107, DSP, ANP32E, GINS4, HMMR, TFF3, CETN1, REV3L, LMNB1, INSIG2, CIC, LUC7L3, ZNF207, TTN, CCNK, RAD51C, RUNX1, EFHC1, NUP43, CASP3, BCLAF1, RAN, NCAPD2, LMNA, ACVR1, TK2, MPHOSPH9, CDC20B, CTCF, USP16, SYCP3, CDT1, NCOA3, KIF5B, CTNND1, PTP4A1, RAD51AP1, TOP2A, PURA, SLC25A36, EBI3, INSM1, GTSE1, FANCA, KIAA0586, CETN3, SFPQ, PRDX4, UBR7, INSR, HMGCR, MAP9, SLC22A3, SLC20A1, DONSON, RNPS1, BIRC5, RAD18, NKTR, CCNB2, FRZB, CNN2, DCTPP1, RFC4, MMS22L, CDKN3, ORC6, CADM1, GATA2, TOB2, DYNC1H1, SS18, HSPB8, BAG3, NEK6, DCTN3, NCOA6, ANAPC1, FOXM1, IPO7, CAPN7, RAD51, CCNG2, AP3D1, PA2G4, CDKN2A, CCNA1, RUVBL1, TIMELESS, DNAJB9, KPNA2, PRKDC, FZR1, KCTD13, SMC1A, AFAP1, RBMS1, CKS1B, ZNF414, ECT2, NUDT4, PPP6C, FBXL20, MAD1L1, SYNCRIP, SHMT1, MUC1, MYBL2, NAP1L1, POP7, EZH2, NME1, MKI67, CUL4A, ZNF521, BRCA1, SHCBP1, DCLRE1B, GCLM, CDKN2D, ABCA7, NFIX, RFC1, CUL3, MCM3, PSIP1, AP3M2, PASK, RAD21, HMGB1, PRM2, AP4B1, AURKB, NUP210, GSPT2, PBRM1, TRRAP, NFATC1, CDH24, ME3, ZWINT, ATAD2, CLIP1, PRB3, CCDC14, SPAG5, DCK, NUP153, NOL8, MSH2, MASTL, SUGT1, TRAIP, TSN
Column: 41467_2023_43670_MOESM4_ESM.xlsx-Fig_8-Figure_8a
Caption: Source Data

Genes (106): MCM4, SKP1, CDKN1B, ORC3, CDC7, DBF4, PSMB6, PSMB9, PPP2R1B, CDKN1A, PPP2CB, MCM8, PSMD9, TFDP1, PSMB1, PSMC1, RPA3, CCNE2, CCNH, PKMYT1, PSMB8, PSME2, FBXO5, CCNE1, MYC, DHFR, POLA2, PSMD14, CDC25A, PSMC6, CDC45, POLA1, RPA1, ORC1, CCNB1, RB1, PSMD5, ORC5, MCM5, CKS1B, PCNA, PSMD12, PSMB7, PSMD7, CUL1, PSMD3, PSMA3, CDK2, CDC6, SKP2, PSMB2, TYMS, PSMD10, PSMB5, PSMD11, PRIM2, MCM10, PSMA7, PSMD8, PSMC5, WEE1, MCM2, MCM6, PSMD1, PSMD13, PSMC2, PSMA1, MCM7, POLE2, ORC6, PPP2R3B, E2F1, PSMA4, CCNA1, MAX, PSMD2, TK2, POLE, UBA52, ORC2, PSME1, CDK7, PSMD4, PSMF1, PSMA2, ORC4, RPA2, PSMC3, PSMB10, RPS27A, CDK1, PSMD6, RRM2, PRIM1, PSMB4, PSMA5, PPP2CA, PSMC4, PPP2R1A, PSMB3, MCM3, CDT1, RPA4, MNAT1, CCNA2, PSMA6
Column: 41467_2023_43670_MOESM4_ESM.xlsx-Fig_8-Unnamed_6
Caption: Source Data

Genes (64): CREB3L4, MCM4, POLE, RB1, MCM2, CDKN2D, CDKN1A, CDKN1B, E2F3, RPA3, ORC5, CCNH, CREB3L3, CREB1, CCNA1, E2F1, TFDP2, CDK2, MCM6, CDK1, PRIM1, MNAT1, TP53, CDK6, WEE1, ORC4, CCND1, ATF6B, POLE2, GADD45A, CDK4, PRIM2, MYT1, CCNE2, E2F2, CDKN1C, ORC1, PCNA, POLA2, MDM2, CREB3L1, RPA1, CDC45, RPA2, ORC3, CCNB1, CREB3, CDK7, MCM5, CDKN2A, CDKN2B, MYC, TFDP1, CDC25A, CCND3, CCND2, ORC6, MCM7, ORC2, CDKN2C, CCNE1, MCM3, CCNG2, ATM
Column: 41467_2023_43670_MOESM4_ESM.xlsx-Fig_8-Unnamed_12
Caption: Source Data

Paper: PMC10687140
